Source: Rummagene, which extracts columns of genes from supplementary tables. Genes are given as human symbols even where the study used another organism, and not in the table's order.

Genes (51): LYZ, CCND2, CXCL9, B2M, LY6E, LAMP3, C1QB, SERPING1, USP9Y, TNFSF10, CXCL10, THBS1, IFITM1, TAP1, CCND1, C3, NKG7, C1QA, IDO1, COL3A1, CCR5, IRF1, CCL5, COL1A2, IFI6, C1R, LFNG, PARP9, JUN, UTY, GZMK, CDKN1A, COL6A3, KRT19, APOL6, SELL, CD8A, CCR6, COL1A1, HLA-DQA2, GBP4, IFIT3, GZMA, GNLY, CD24, KRT5, OAS1, NLRC5, STAT1, GBP1, TYMP
Column: mmc4.xlsx-Table_S12_B-NPC_TLS_markers_GeoMx

Paper: PMC12281385 (part 3 of 3)
